Source: Rummagene, which extracts columns of genes from supplementary tables. Genes are given as human symbols even where the study used another organism, and not in the table's order.

Genes (24): CATSPERB, CCL15, CCR4, CFAP263, CPOX, CSF1, CTSB, DGKI, DKK1, DNAJC2, DOCK4, EFNA5, EIF3B, FANCE, GPR155, GPX4, KCNAB1, METTL21A, PHF21A, SCAMP3, SDHC, TAOK2, YTHDF3, ZNF200
Column: 41540_2019_90_MOESM4_ESM.xlsx-BRCA_GeneSets-Unnamed_267
Caption: of the data, the clusters of co-expression (subsequently referred to as modules, Supplemental Table **2**)  Supplemental Table 2

Genes (24): CATSPERE, CCL16, CCR8, CISD1, CPSF6, CSF1R, CTSC, DLG2, DNAJC6, DOK6, EFS, EIF4EBP2, FANCG, GPRASP1, GRAMD1A, KCNB1, MFSD11, ODAD1, PHYKPL, SCYL3, SERTAD4, TBC1D10B, YWHAZ, ZNF205
Column: 41540_2019_90_MOESM4_ESM.xlsx-BRCA_GeneSets-Unnamed_268
Caption: of the data, the clusters of co-expression (subsequently referred to as modules, Supplemental Table **2**)  Supplemental Table 2

Genes (21): CATSPERG, CCL24, CCR9, CLASP2, CRADD, CSF2RA, CTSD, DIO2, DPP4, EGFR, EIF4G1, FANCI, GPSM1, GRWD1, KCNIP2, PIK3C2B, SDCCAG8, TBC1D24, VMA22, ZBTB10, ZNF213
Column: 41540_2019_90_MOESM4_ESM.xlsx-BRCA_GeneSets-Unnamed_269
Caption: of the data, the clusters of co-expression (subsequently referred to as modules, Supplemental Table **2**)  Supplemental Table 2

Genes (24): CBLN2, CCDC120, CCR3, CCT8L2, CLCN3, CRBN, CSF2RB, CTSH, DIP2C, DLX5, DNMT1, DPT, ELAC1, ELFN2, FBRSL1, GPX3, GTF2F1, KCNJ8, LRCH3, SDE2, SETDB1, TBL3, ZC3H3, ZNF346
Column: 41540_2019_90_MOESM4_ESM.xlsx-BRCA_GeneSets-Unnamed_270
Caption: of the data, the clusters of co-expression (subsequently referred to as modules, Supplemental Table **2**)  Supplemental Table 2

Genes (25): CBR4, CCDC125, CCR4, CCZ1, CLDND1, CREBL2, CSF3R, CTSL, DIRAS3, DLX6, DNMT3B, DPY19L1, ELF5, ELOF1, FBXO5, GTF2H4, KCNN2, LRIG2, MINDY2, SDHC, SF3B4, TAMALIN, TELO2, ZFAND1, ZNF500
Column: 41540_2019_90_MOESM4_ESM.xlsx-BRCA_GeneSets-Unnamed_271
Caption: of the data, the clusters of co-expression (subsequently referred to as modules, Supplemental Table **2**)  Supplemental Table 2

Genes (21): CCR8, CD1A, CLINT1, CREBRF, CST7, CTSS, DOCK7, DPYSL3, ELOVL3, EMC1, FBH1, GREM2, GTPBP2, KCNS2, LRRFIP2, PLA2G4B, SERTAD4, SFT2D2, THOC6, ZFAT, ZNF597
Column: 41540_2019_90_MOESM4_ESM.xlsx-BRCA_GeneSets-Unnamed_272
Caption: of the data, the clusters of co-expression (subsequently referred to as modules, Supplemental Table **2**)  Supplemental Table 2

Genes (25): CCDC148, CCR9, CD5L, CLIP1, CRIPT, CSTA, CTSW, DKK2, DMD, DONSON, DRD4, ELOVL4, EMC10, FEN1, GYS1, KDR, LRP6, LRRTM2, MIOS, PLA2G6, SH3BP5L, THUMPD1, ZFP41, ZNF598, ZNG1F
Column: 41540_2019_90_MOESM4_ESM.xlsx-BRCA_GeneSets-Unnamed_273
Caption: of the data, the clusters of co-expression (subsequently referred to as modules, Supplemental Table **2**)  Supplemental Table 2

Genes (22): CBX4, CCDC149, CCT8L2, CD177, CLN6, CRY1, CTLA4, CTSZ, DKK3, DMRTA1, DPH2, EMD, EML6, FIGNL1, GUCY1A1, HAUS7, KIF25, PLCH2, SETDB1, SHC1, TLNRD1, ZNF629
Column: 41540_2019_90_MOESM4_ESM.xlsx-BRCA_GeneSets-Unnamed_274
Caption: of the data, the clusters of co-expression (subsequently referred to as modules, Supplemental Table **2**)  Supplemental Table 2

Genes (25): CC2D2A, CCZ1, CD207, CLPX, CRYZ, CTRL, CUX2, DLC1, DMRTC2, DPYSL5, DSEL, EN1, ENOX2, GUCY1B1, HCN2, KIF26A, LRRC37A2, LTBP3, ODAD3, PGAP6, PLXNB1, SF3B4, SIPA1L2, ZHX1, ZNF646
Column: 41540_2019_90_MOESM4_ESM.xlsx-BRCA_GeneSets-Unnamed_275
Caption: of the data, the clusters of co-expression (subsequently referred to as modules, Supplemental Table **2**)  Supplemental Table 2

Genes (25): CCDC15, CD1A, CDA, CMAS, CRYZL1, CTSA, CXCL9, DNAH10, DNAH11, DRC12, DSN1, DTNA, ENPP6, ENTPD6, GYG2, HECTD3, KL, LRRC39, LTBP4, PNPLA7, SFT2D2, SLC25A44, TMEM186, ZNF688, ZNF7
Column: 41540_2019_90_MOESM4_ESM.xlsx-BRCA_GeneSets-Unnamed_276
Caption: of the data, the clusters of co-expression (subsequently referred to as modules, Supplemental Table **2**)  Supplemental Table 2

Genes (24): CCDC159, CCDC24, CD5L, CDC5L, CMC1, CSDE1, CTSB, CXCL10, DNAJB5, DNER, DTD1, EPHA2, EPHB4, FOLH1, HCAR3, KLB, KRABD5, LRRFIP1, MAN2A2, POGLUT1, SH3BP5L, SLC37A1, TMEM234, ZNF16
Column: 41540_2019_90_MOESM4_ESM.xlsx-BRCA_GeneSets-Unnamed_277
Caption: of the data, the clusters of co-expression (subsequently referred to as modules, Supplemental Table **2**)  Supplemental Table 2

Genes (24): CCDC160, CCDC30, CD177, CDC14A, CMPK1, CSGALNACT2, CTSC, CXCL11, DNM1, DNMT3A, DTL, DZIP1L, EPHB1, EPHX1, HECW2, HLCS, KLF2, LYST, MAN2C1, POU2F1, SHC1, SLC39A1, ZNF34, ZNF764
Column: 41540_2019_90_MOESM4_ESM.xlsx-BRCA_GeneSets-Unnamed_278
Caption: of the data, the clusters of co-expression (subsequently referred to as modules, Supplemental Table **2**)  Supplemental Table 2

Genes (25): CCDC170, CCDC40, CD207, CDH4, CMSS1, CSNK1A1, CTSD, CXCL13, DNM3, DOCK3, DTYMK, ECM1, EPHB3, EPN1, FOXJ2, HNRNPAB, KLHL2, MACF1, MAP3K4, PPP2R2D, SIPA1L2, SLC41A1, TNFRSF6B, ZNF250, ZNF768
Column: 41540_2019_90_MOESM4_ESM.xlsx-BRCA_GeneSets-Unnamed_279
Caption: of the data, the clusters of co-expression (subsequently referred to as modules, Supplemental Table **2**)  Supplemental Table 2

Genes (23): CCDC57, CDA, CDH8, CFAP210, CMTM6, CSNK1G1, CTSH, CXCR3, DOK5, ECM2, EPHB6, EPS15L1, FOXM1, HES5, HNRNPUL1, KLHL14, MAGI1, MAP3K12, SLC25A44, SLC50A1, TPD52L2, ZNF251, ZSCAN32
Column: 41540_2019_90_MOESM4_ESM.xlsx-BRCA_GeneSets-Unnamed_280
Caption: of the data, the clusters of co-expression (subsequently referred to as modules, Supplemental Table **2**)  Supplemental Table 2

Genes (22): CCDC183, CDC5L, CDH9, CNBP, CSNK1G3, CTSL, CXCR4, DOCK4, DPP10, DRC2, DUT, EDIL3, EPHX3, ERCC1, HEY1, KLHL31, MAGT1, MAPKAPK3, PRDM2, SLC37A1, SMAD3, TRAF7
Column: 41540_2019_90_MOESM4_ESM.xlsx-BRCA_GeneSets-Unnamed_281
Caption: of the data, the clusters of co-expression (subsequently referred to as modules, Supplemental Table **2**)  Supplemental Table 2

Genes (22): CCDC184, CCDC74A, CDC14A, CDH10, CNGB1, CSTF2T, CTSS, CXCR5, DOK6, DYRK4, EDN2, EPOP, ERCC2, FREM2, HEYL, HS6ST1, LAMA3, MAU2, MKLN1, SLC39A1, SMG5, TRAP1
Column: 41540_2019_90_MOESM4_ESM.xlsx-BRCA_GeneSets-Unnamed_282
Caption: of the data, the clusters of co-expression (subsequently referred to as modules, Supplemental Table **2**)  Supplemental Table 2

Genes (23): CDH12, CDH4, CFAP119, CNOT2, CTBP2, CTSW, CXCR6, DPP4, DPYS, E2F1, EDNRA, ERC2, ERF, FUT9, HGF, HSD17B10, LDB2, MAX, MKRN1, SLC39A10, SMG7, TSC2, ZNF572
Column: 41540_2019_90_MOESM4_ESM.xlsx-BRCA_GeneSets-Unnamed_283
Caption: of the data, the clusters of co-expression (subsequently referred to as modules, Supplemental Table **2**)  Supplemental Table 2

Genes (26): CCDC191, CCDC83, CDH16, CDH8, CNOT6, CTBS, CTSZ, DPT, DSC2, E2F2, EEPD1, ERICH5, ETHE1, G2E3, HIGD1B, HSP90AB1, LEP, MAP2K7, METTL3, MON2, PTPN18, SLC41A1, SNAP47, TASL, TSR3, ZNF623
Column: 41540_2019_90_MOESM4_ESM.xlsx-BRCA_GeneSets-Unnamed_284
Caption: of the data, the clusters of co-expression (subsequently referred to as modules, Supplemental Table **2**)  Supplemental Table 2

Genes (23): CCDC196, CCDC87, CDH17, CDH9, CNOT6L, CUX2, CXorf38, DPY19L1, DSC3, E2F6, ERO1A, EVI5L, GABPB1, HNMT, LEPR, MAP3K2, METTL17, MPHOSPH8, PUM1, SLC50A1, SNAPIN, TUFM, ZNF696
Column: 41540_2019_90_MOESM4_ESM.xlsx-BRCA_GeneSets-Unnamed_285
Caption: of the data, the clusters of co-expression (subsequently referred to as modules, Supplemental Table **2**)  Supplemental Table 2

Genes (22): CCND1, CDH10, CDH18, CFAP184, CNOT8, CTDSPL2, CXCL9, CXorf65, DPYSL3, DSG1, E2F7, EFNB1, ERP27, EXOC6B, GALNT14, LGALS12, MSRB2, OGA, SMAD3, SNRPE, TXNDC11, ZNF704
Column: 41540_2019_90_MOESM4_ESM.xlsx-BRCA_GeneSets-Unnamed_286
Caption: of the data, the clusters of co-expression (subsequently referred to as modules, Supplemental Table **2**)  Supplemental Table 2

Genes (25): CCNO, CDH12, CDH20, COA5, CTH, CXCL10, CYB561A3, DNAAF19, DRD4, DSG2, E2F8, EFNB3, ERRFI1, EXOSC5, GAPDH, HSPBP1, LGI4, MAVS, MIA2, MTTP, PWWP2B, SMG5, SNX27, UBALD1, ZNF706
Column: 41540_2019_90_MOESM4_ESM.xlsx-BRCA_GeneSets-Unnamed_287
Caption: of the data, the clusters of co-expression (subsequently referred to as modules, Supplemental Table **2**)  Supplemental Table 2

Genes (21): CCDC106, CDAN1, CDH16, CDH22, CERT1, CXCL11, CYBA, DSG3, ECHDC3, EHBP1, ESYT3, F8A3, HP, IDH3G, LHFPL6, MBTD1, MUC20, QRICH1, SMG7, SPATA2, UBE2I
Column: 41540_2019_90_MOESM4_ESM.xlsx-BRCA_GeneSets-Unnamed_288
Caption: of the data, the clusters of co-expression (subsequently referred to as modules, Supplemental Table **2**)  Supplemental Table 2

Genes (22): CDC20B, CDH17, CDHR2, CFAP263, COMMD4, CTNNB1, CXCL13, CYBB, DSEL, DTNB, ECT2, EHD2, ETS2, F12, GAR1, IFI27L1, LHX6, MDM4, MYLIP, RAB2B, SNAP47, UBFD1
Column: 41540_2019_90_MOESM4_ESM.xlsx-BRCA_GeneSets-Unnamed_289
Caption: of the data, the clusters of co-expression (subsequently referred to as modules, Supplemental Table **2**)  Supplemental Table 2

Genes (22): CDH18, CDHR3, CDHR5, COMMD8, CTR9, CXCR3, CYLD, DTNA, DTX4, EEF1E1, EHD3, ETV5, FAAP20, HRC, IFNL2, LIFR, MEIOC, N4BP2, ODAD1, RAB24, SNAPIN, UBN1
Column: 41540_2019_90_MOESM4_ESM.xlsx-BRCA_GeneSets-Unnamed_290
Caption: of the data, the clusters of co-expression (subsequently referred to as modules, Supplemental Table **2**)  Supplemental Table 2

Genes (19): CDH20, CDK20, CDKL2, COMMD10, CXCR4, CYP2F1, DUOX1, EIF5A2, ETV6, GART, HSD17B11, IGSF11, METTL21A, NAIP, RAD54L2, SNRPE, SPRTN, UNKL, VMA22
Column: 41540_2019_90_MOESM4_ESM.xlsx-BRCA_GeneSets-Unnamed_291
Caption: of the data, the clusters of co-expression (subsequently referred to as modules, Supplemental Table **2**)  Supplemental Table 2

Genes (23): CCDC120, CDH22, CDKL3, CDKL5, COPB1, CUL3, CXCR5, CYP2S1, DUOX2, DZIP1L, EIF2B3, ELFN1, EVA1C, FAM3A, GAS2L3, HSD17B14, ILF3, MFSD11, MKNK1, RALGDS, SNX27, SRP9, UPK3A
Column: 41540_2019_90_MOESM4_ESM.xlsx-BRCA_GeneSets-Unnamed_292
Caption: of the data, the clusters of co-expression (subsequently referred to as modules, Supplemental Table **2**)  Supplemental Table 2

Genes (19): CCDC125, CDHR2, CDKN1B, COPB2, CUL4B, CXCR6, CYTH1, DUOXA1, EBF4, EIF4E2, ELMOD1, EYA2, GCFC2, HSPB6, MON1A, RBBP6, SPATA2, SSR2, UQCRC2
Column: 41540_2019_90_MOESM4_ESM.xlsx-BRCA_GeneSets-Unnamed_293
Caption: of the data, the clusters of co-expression (subsequently referred to as modules, Supplemental Table **2**)  Supplemental Table 2

Genes (19): CDHR5, CDON, COPS2, CUTC, CYTH4, DUSP7, ECM1, EIF4EBP1, ELN, FABP5, FBXW10B, HSPB7, INPPL1, LIPE, MPPE1, MT-ND6, STX6, TASL, USP7
Column: 41540_2019_90_MOESM4_ESM.xlsx-BRCA_GeneSets-Unnamed_294
Caption: of the data, the clusters of co-expression (subsequently referred to as modules, Supplemental Table **2**)  Supplemental Table 2

Genes (21): CCDC148, CDKL2, CDX1, COPS4, CWC22, CXorf38, CYTIP, DYNC1I1, ECM2, EIPR1, EMILIN1, FABP7, FAM50A, GDI2, HYAL1, INTS1, MINDY2, MRI1, NFATC2IP, SUCO, VKORC1
Column: 41540_2019_90_MOESM4_ESM.xlsx-BRCA_GeneSets-Unnamed_295
Caption: of the data, the clusters of co-expression (subsequently referred to as modules, Supplemental Table **2**)  Supplemental Table 2

Genes (21): CCDC149, CDKL5, CDS1, CDY1, COQ5, CWC27, CXorf65, DZIP1, EDIL3, ELAVL1, EML1, FAM50B, GEN1, ID1, IPO13, MSANTD2, NIPAL3, RBM6, SPRTN, SUSD4, WDR24
Column: 41540_2019_90_MOESM4_ESM.xlsx-BRCA_GeneSets-Unnamed_296
Caption: of the data, the clusters of co-expression (subsequently referred to as modules, Supplemental Table **2**)  Supplemental Table 2

Genes (23): CDSN, CDY1B, COQ10B, CYB561A3, CYP2R1, DAPK1, E2F3, EDN2, ELOA, EMX2, FAM3C, FAM53B, GFRA3, ID3, IQSEC2, MIOS, MST1R, NKTR, ODAD3, RBM19, SRP9, SWT1, WDR90
Column: 41540_2019_90_MOESM4_ESM.xlsx-BRCA_GeneSets-Unnamed_297
Caption: of the data, the clusters of co-expression (subsequently referred to as modules, Supplemental Table **2**)  Supplemental Table 2

Genes (21): CDYL2, CEACAM3, COX18, CYBA, CYP4V2, DRC12, ECHDC1, EDNRA, ELP4, ENC1, FAM90A1, FAM9C, FBXW10B, GGH, IRAK1, MTF1, NLN, RBM25, SSR2, TACSTD2, WFIKKN1
Column: 41540_2019_90_MOESM4_ESM.xlsx-BRCA_GeneSets-Unnamed_298
Caption: of the data, the clusters of co-expression (subsequently referred to as modules, Supplemental Table **2**)  Supplemental Table 2

Genes (23): CCDC159, CDX1, CEACAM4, CEACAM5, CPEB3, CYBB, CYP20A1, DAPP1, EDN1, EEPD1, ENOX1, GINS1, IGFBP7, IRF2BP1, LPAR4, MTFR1L, NIBAN2, NPHS1, RBM33, STX6, TADA1, TENT5A, WHRN
Column: 41540_2019_90_MOESM4_ESM.xlsx-BRCA_GeneSets-Unnamed_299
Caption: of the data, the clusters of co-expression (subsequently referred to as modules, Supplemental Table **2**)  Supplemental Table 2

Genes (23): CCDC160, CDX2, CEACAM6, CEACAM7, CPEB4, CYLD, DCAF17, DCANP1, EDN3, EME1, ENTPD1, FAM131A, GINS2, IGSF10, IRGQ, LPCAT2, MTG1, NPIPB5, RBM39, SUCO, TAF1A, TENT5B, XPO6
Column: 41540_2019_90_MOESM4_ESM.xlsx-BRCA_GeneSets-Unnamed_300
Caption: of the data, the clusters of co-expression (subsequently referred to as modules, Supplemental Table **2**)  Supplemental Table 2

Genes (22): CCDC170, CDY1, CEACAM8, CELF5, CLXN, CPOX, CYP2F1, CYRIA, DCK, DCSTAMP, EFNB1, EMG1, EOGT, FAM163A, GINS3, IL11RA, ISOC2, LPL, RDH13, SUSD4, TAF5L, YJEFN3
Column: 41540_2019_90_MOESM4_ESM.xlsx-BRCA_GeneSets-Unnamed_301
Caption: of the data, the clusters of co-expression (subsequently referred to as modules, Supplemental Table **2**)  Supplemental Table 2

Genes (22): CDY1B, CELSR1, CFAP210, CPSF6, CYP2S1, DCLRE1A, DDX43, EFNA5, EFNB3, ENO1, EPB41L2, FAM167B, GINS4, IL33, ITPR3, LRRC2, MTMR11, NPIPB15, RERE, SWT1, TAGLN2, YPEL3
Column: 41540_2019_90_MOESM4_ESM.xlsx-BRCA_GeneSets-Unnamed_302
Caption: of the data, the clusters of co-expression (subsequently referred to as modules, Supplemental Table **2**)  Supplemental Table 2

Genes (22): CCDC183, CEACAM3, CELSR2, CPT2, CYTH1, DCP1B, DEF6, EFS, EGLN3, ENTPD2, EPDR1, GLDC, INHBB, JDP2, LRRC70, NPPB, REV1, SACK1B, SLX9, TACSTD2, TATDN3, ZDHHC1
Column: 41540_2019_90_MOESM4_ESM.xlsx-BRCA_GeneSets-Unnamed_303
Caption: of the data, the clusters of co-expression (subsequently referred to as modules, Supplemental Table **2**)  Supplemental Table 2

Genes (22): CCDC184, CEACAM4, CELA2B, CELSR3, CRADD, CYTH4, DCP2, DENND1C, EGFR, EHBP1, EPHA3, FAM219A, GMCL1, INMT, JOSD2, LRATD1, LRRN4CL, MYH3, NR5A1, RFX1, TADA1, ZDHHC24
Column: 41540_2019_90_MOESM4_ESM.xlsx-BRCA_GeneSets-Unnamed_304
Caption: of the data, the clusters of co-expression (subsequently referred to as modules, Supplemental Table **2**)  Supplemental Table 2

Genes (23): CEACAM7, CELA3B, CEP126, CFAP119, CRBN, CYTIP, DCTD, DGKA, EHD2, ELAC1, EPCAM, EPYC, FAM241B, GMNN, INPP1, JUND, LTC4S, MYO15B, NRDE2, RIMKLB, TAF1A, TDRD5, ZKSCAN2
Column: 41540_2019_90_MOESM4_ESM.xlsx-BRCA_GeneSets-Unnamed_305
Caption: of the data, the clusters of co-expression (subsequently referred to as modules, Supplemental Table **2**)  Supplemental Table 2

Genes (21): CCDC191, CEACAM8, CELF3, CERS2, CREBL2, DCTN4, DHRS3, EHD3, ELF5, ERCC6L, ESYT1, FARS2, GMPS, INPP4A, KCNV1, LVRN, MKLN1, NUBPL, TAF5L, TDRKH, ZMYM3
Column: 41540_2019_90_MOESM4_ESM.xlsx-BRCA_GeneSets-Unnamed_306
Caption: of the data, the clusters of co-expression (subsequently referred to as modules, Supplemental Table **2**)  Supplemental Table 2

Genes (21): CCDC196, CERS4, CREBRF, DAPK1, DCUN1D1, DHRS9, EIF5A2, ELOVL3, ERFE, ETV1, FAM107A, FARSA, IRAK3, KDELR1, MAOA, MKRN1, NAA40, NUMBL, TAGLN2, TEAD2, ZNF48
Column: 41540_2019_90_MOESM4_ESM.xlsx-BRCA_GeneSets-Unnamed_307
Caption: of the data, the clusters of co-expression (subsequently referred to as modules, Supplemental Table **2**)  Supplemental Table 2

Genes (21): CCNB3, CEND1, CRELD2, DDAH1, DIAPH1, ELFN1, ELOVL4, EVA1A, FATE1, GPATCH11, HYCC1, ISLR2, KEAP1, MAP1B, MON2, NANOS3, NUP58, RSRP1, TATDN3, TFB2M, ZNF174
Column: 41540_2019_90_MOESM4_ESM.xlsx-BRCA_GeneSets-Unnamed_308
Caption: of the data, the clusters of co-expression (subsequently referred to as modules, Supplemental Table **2**)  Supplemental Table 2

Genes (21): CCND1, CELA2B, CEP41, CFAP43, CRIPT, DAPP1, DDX20, ELMOD1, EML4, ESCO2, EVC, FAM135A, FBXL8, GPI, KHDC1L, MAP1LC3C, MPHOSPH8, OCIAD1, RUFY2, THNSL1, ZNF200
Column: 41540_2019_90_MOESM4_ESM.xlsx-BRCA_GeneSets-Unnamed_309
Caption: of the data, the clusters of co-expression (subsequently referred to as modules, Supplemental Table **2**)  Supplemental Table 2

Genes (25): CCNO, CELA3B, CEP162, CFAP44, CRY1, DCANP1, DDX21, DMXL2, ELN, EML6, ESPL1, EVC2, FAM171A1, FBXL18, GPR3, ITGA7, KHSRP, MAP3K7CL, MSRB2, NBEAL2, ORAI2, RUFY3, TDRD5, TICAM1, ZNF205
Column: 41540_2019_90_MOESM4_ESM.xlsx-BRCA_GeneSets-Unnamed_310
Caption: of the data, the clusters of co-expression (subsequently referred to as modules, Supplemental Table **2**)  Supplemental Table 2

Genes (23): CDAN1, CELF3, CER1, CFAP45, CRYZ, DCSTAMP, DDX46, DNAJC5B, EMILIN1, EN1, ESX1, EXT2, FBXL19, GPR19, ITIH3, KLC2, MATN2, MTTP, OVOL2, S100PBP, TDRKH, TIPRL, ZNF213
Column: 41540_2019_90_MOESM4_ESM.xlsx-BRCA_GeneSets-Unnamed_311
Caption: of the data, the clusters of co-expression (subsequently referred to as modules, Supplemental Table **2**)  Supplemental Table 2

Genes (22): CDC20B, CFAP46, CRYZL1, DDX43, DOCK2, EML1, ENPP6, ESYT2, EXTL2, FAT1, FBXO17, GPR37, ITIH5, KLF16, MB21D2, MUC20, NBPF12, OVOL3, SAFB2, TEAD2, TLR5, ZNF346
Column: 41540_2019_90_MOESM4_ESM.xlsx-BRCA_GeneSets-Unnamed_312
Caption: of the data, the clusters of co-expression (subsequently referred to as modules, Supplemental Table **2**)  Supplemental Table 2

Genes (24): CDHR3, CEND1, CES3, CFAP53, CSDE1, DDX50, DEF6, DOCK8, EMX2, EPHA2, EXO1, F2RL1, FAT2, FBXO24, GPR158, ITM2A, KLHDC3, MYLIP, NBPF19, SARM1, TENT2, TFB2M, TMCO1, ZNF500
Column: 41540_2019_90_MOESM4_ESM.xlsx-BRCA_GeneSets-Unnamed_313
Caption: of the data, the clusters of co-expression (subsequently referred to as modules, Supplemental Table **2**)  Supplemental Table 2

Genes (23): CDK20, CEP41, CETN1, CFAP61, CSGALNACT2, DEK, DENND1C, DOCK10, ENC1, EPHA4, EXOSC9, F2RL2, FBN3, FBXO27, GPR180, ITM2B, KMT2B, MECOM, N4BP2, SBNO1, THNSL1, TMEM9, ZNF597
Column: 41540_2019_90_MOESM4_ESM.xlsx-BRCA_GeneSets-Unnamed_314
Caption: of the data, the clusters of co-expression (subsequently referred to as modules, Supplemental Table **2**)  Supplemental Table 2

Genes (25): CDKL3, CEP162, CFAP69, CFAP74, CSNK1A1, DENND2D, DENND4A, DOK2, ENOX1, EPHB1, EZH2, F10, FBXO32, FBXO46, GPRIN1, ITSN1, KRI1, MEDAG, NAIP, NDST2, PAXIP1, SCAF4, TICAM1, TMEM79, ZNF598
Column: 41540_2019_90_MOESM4_ESM.xlsx-BRCA_GeneSets-Unnamed_315
Caption: of the data, the clusters of co-expression (subsequently referred to as modules, Supplemental Table **2**)  Supplemental Table 2

Genes (22): CDKN1B, CER1, CFAP70, CSNK1G1, DENND5B, DGKA, DOK3, ENTPD1, EPHB3, F13A1, FADS2, FBXW9, FDCSP, GPSM2, JAG1, KRT20, MEOX1, NDUFA5, PCDH11Y, SDR39U1, TIPRL, ZNF629
Column: 41540_2019_90_MOESM4_ESM.xlsx-BRCA_GeneSets-Unnamed_316
Caption: of the data, the clusters of co-expression (subsequently referred to as modules, Supplemental Table **2**)  Supplemental Table 2

Genes (22): CDON, CFAP126, CFHR2, CSNK1G3, DENR, DGLUCY, DPEP2, EOGT, EPHB6, FAF1, FCN2, FERMT1, GPT2, JAK1, KRTAP5-8, MEOX2, NDUFAF3, PCDHB9, TAFA5, TLR5, TMEM183A, ZNF646
Column: 41540_2019_90_MOESM4_ESM.xlsx-BRCA_GeneSets-Unnamed_317
Caption: of the data, the clusters of co-expression (subsequently referred to as modules, Supplemental Table **2**)  Supplemental Table 2

Genes (21): CES3, CFAP157, CFHR4, CSTF2T, DERA, DHRS3, DRAM1, EPB41L2, EPHX3, FAM20C, FDX2, FGB, GRB14, JAM2, KXD1, MT-ND6, NEK4, SEC24C, TMCO1, TMT1A, ZNF688
Column: 41540_2019_90_MOESM4_ESM.xlsx-BRCA_GeneSets-Unnamed_318
Caption: of the data, the clusters of co-expression (subsequently referred to as modules, Supplemental Table **2**)  Supplemental Table 2

Genes (21): CDS1, CETN1, CFAP206, CFHR5, CTBP2, DET1, DHRS9, DUSP2, EPDR1, EPOP, FEM1A, FGF2, KRABD5, LAGE3, MFAP4, NEK9, NFATC2IP, PEDS1-UBE2V1, SEC31B, TLCD3A, TMEM9
Column: 41540_2019_90_MOESM4_ESM.xlsx-BRCA_GeneSets-Unnamed_319
Caption: of the data, the clusters of co-expression (subsequently referred to as modules, Supplemental Table **2**)  Supplemental Table 2

Genes (21): CDSN, CFAP74, CFB, CFTR, CTBS, DHX9, DIAPH1, DUSP22, EPHA3, ERC2, FGF6, KAT2B, MGARP, NEU1, NIPAL3, PCDHGA10, PHETA2, RUMY1, SEMA4C, TMEM79, ZNF764
Column: 41540_2019_90_MOESM4_ESM.xlsx-BRCA_GeneSets-Unnamed_320
Caption: of the data, the clusters of co-expression (subsequently referred to as modules, Supplemental Table **2**)  Supplemental Table 2

Genes (20): CDYL2, CGA, CHAT, DHX15, DYRK2, EPYC, ERICH5, FAM114A1, FAM81A, FGF11, FIZ1, KBTBD11, LDLRAP1, MGLL, NICN1, NKTR, PCF11, SETD1B, TNFRSF18, ZNF768
Column: 41540_2019_90_MOESM4_ESM.xlsx-BRCA_GeneSets-Unnamed_321
Caption: of the data, the clusters of co-expression (subsequently referred to as modules, Supplemental Table **2**)  Supplemental Table 2

Genes (22): CEACAM5, CFHR2, CGN, CHD2, DHX29, DMXL2, DYSF, ERO1A, ESYT1, FGFBP1, FHIP2A, FKBP4, KCNA5, LEMD2, NISCH, NLN, PCMTD2, SACK1D, SETD2, TMEM183A, TNIP2, ZSCAN32
Column: 41540_2019_90_MOESM4_ESM.xlsx-BRCA_GeneSets-Unnamed_322
Caption: of the data, the clusters of co-expression (subsequently referred to as modules, Supplemental Table **2**)  Supplemental Table 2

Genes (22): CEACAM6, CFHR4, CGNL1, CHD5, CTDSPL2, DHX36, DNAJC5B, EBI3, ERP27, ETV1, FAM111B, FAM168A, FGFBP2, FKBP8, KCNA6, LENG1, MMRN1, NME6, NPHS1, PDCD7, SETD4, TOMM20
Column: 41540_2019_90_MOESM4_ESM.xlsx-BRCA_GeneSets-Unnamed_323
Caption: of the data, the clusters of co-expression (subsequently referred to as modules, Supplemental Table **2**)  Supplemental Table 2

Genes (24): CELF5, CFHR5, CHAD, CHGB, CTH, DIABLO, DOCK2, EFHD2, ERRFI1, EVA1A, FAM171B, FGG, FKBP15, H2AZ2, KCNAB1, LHPP, MMRN2, NOL9, NPIPB5, PDP2, PEDS1-UBE2V1, SF1, TIMCC, TOMM40L
Column: 41540_2019_90_MOESM4_ESM.xlsx-BRCA_GeneSets-Unnamed_324
Caption: of the data, the clusters of co-expression (subsequently referred to as modules, Supplemental Table **2**)  Supplemental Table 2

Genes (19): CELSR1, CFTR, CHADL, CHIA, DIMT1, DOCK8, EGFL6, ENTREP2, ESYT3, EVC, FAM178B, FIGN, FKBPL, H2AX, KCNB1, LIN37, MOCS1, SFI1, TOR1AIP1
Column: 41540_2019_90_MOESM4_ESM.xlsx-BRCA_GeneSets-Unnamed_325
Caption: of the data, the clusters of co-expression (subsequently referred to as modules, Supplemental Table **2**)  Supplemental Table 2

Genes (19): CELSR2, CHAT, CHCHD5, CHN2, CTNNB1, DOCK10, EHBP1L1, ETS2, EVC2, FKRP, H2AZ1, INKA1, KCNIP2, MOGAT1, NPIPB15, PDZD2, TASOR2, TNFRSF18, TOR1AIP2
Column: 41540_2019_90_MOESM4_ESM.xlsx-BRCA_GeneSets-Unnamed_326
Caption: of the data, the clusters of co-expression (subsequently referred to as modules, Supplemental Table **2**)  Supplemental Table 2

Genes (20): CELSR3, CHD2, CHIC1, CHP2, CTR9, DMXL1, DOK2, EHD4, ETV5, EXT2, FLOT1, FMNL2, HASPIN, KCNJ8, MRAP, NPFF, NPPB, PECR, TNIP2, TOR3A
Column: 41540_2019_90_MOESM4_ESM.xlsx-BRCA_GeneSets-Unnamed_327
Caption: of the data, the clusters of co-expression (subsequently referred to as modules, Supplemental Table **2**)  Supplemental Table 2

Genes (20): CEP126, CHD3, CHPT1, CHRM2, DNAJB9, DOK3, ELF4, ETV6, EXTL2, FAM229B, FANCB, FMO2, FNDC10, HAUS8, KCNN2, NR2F2, PGF, SFSWAP, TOMM20, TP53BP2
Column: 41540_2019_90_MOESM4_ESM.xlsx-BRCA_GeneSets-Unnamed_328
Caption: of the data, the clusters of co-expression (subsequently referred to as modules, Supplemental Table **2**)  Supplemental Table 2

Genes (21): CERS2, CHD5, CHRD, CHRM4, CUL3, DNAJB14, DPEP2, ELL2, EVA1C, F2RL1, FANCD2, FAP, FNDC3B, FOSL1, HELLS, KCNS2, MUSTN1, NPIPA1, SGSM2, TOMM40L, TPM3
Column: 41540_2019_90_MOESM4_ESM.xlsx-BRCA_GeneSets-Unnamed_329
Caption: of the data, the clusters of co-expression (subsequently referred to as modules, Supplemental Table **2**)  Supplemental Table 2

Genes (22): CERS4, CHGB, CHRM5, CHRNA6, CUL4B, DNAJC10, DRAM1, ELMO1, EYA2, F2RL2, FANCE, FAT3, FOXC1, FOXK1, HENMT1, KCNT2, NPIPA8, NR5A1, PHC3, SIN3B, TOR1AIP1, TRAF5
Column: 41540_2019_90_MOESM4_ESM.xlsx-BRCA_GeneSets-Unnamed_330
Caption: of the data, the clusters of co-expression (subsequently referred to as modules, Supplemental Table **2**)  Supplemental Table 2

Genes (20): CHIA, CHRNA1, CHRND, CUTC, DNAJC13, DUSP2, ELOVL7, F10, FABP5, FANCG, FBLIM1, FOXP4, HES6, KCTD12, MYCT1, NPRL2, NRDE2, PKD1, TOR1AIP2, TRIM11
Column: 41540_2019_90_MOESM4_ESM.xlsx-BRCA_GeneSets-Unnamed_331
Caption: of the data, the clusters of co-expression (subsequently referred to as modules, Supplemental Table **2**)  Supplemental Table 2

Genes (22): CFAP43, CHN2, CHRNA2, CHST8, CWC22, DNAJC17, DUSP9, EMB, F13A1, FABP6, FANCI, FBLN1, FOXI1, FRAT2, H1-5, KDR, MYOC, NR1D2, NUBPL, SLC9A8, TOR3A, TRIM17
Column: 41540_2019_90_MOESM4_ESM.xlsx-BRCA_GeneSets-Unnamed_332
Caption: of the data, the clusters of co-expression (subsequently referred to as modules, Supplemental Table **2**)  Supplemental Table 2

Genes (22): CFAP44, CHP2, CHRNA3, CHST10, CWC27, DNAJC19, DUSP22, EMILIN2, FABP7, FBLN2, FBRSL1, FOXL1, FTCD, H4C1, KIF25, NSUN5, NUCKS1, PLGLB1, SLC22A17, TAFA5, TP53BP2, TRIM46
Column: 41540_2019_90_MOESM4_ESM.xlsx-BRCA_GeneSets-Unnamed_333
Caption: of the data, the clusters of co-expression (subsequently referred to as modules, Supplemental Table **2**)  Supplemental Table 2

Genes (18): CFAP45, CHRM2, CHRNA4, CIB1, CYP2R1, DNAJC24, DYRK2, EMP3, FAM20C, FBLN5, FBXO5, FRMD3, FTSJ1, KIF26A, MYOM1, NUDT3, TP53RK, TRMT1L
Column: 41540_2019_90_MOESM4_ESM.xlsx-BRCA_GeneSets-Unnamed_334
Caption: of the data, the clusters of co-expression (subsequently referred to as modules, Supplemental Table **2**)  Supplemental Table 2

Genes (20): CFAP46, CHRM4, CHRNA9, CIB3, CYP4V2, DNAJC28, DYSF, EOMES, FAM3C, FBH1, FBLN7, FRMD4A, FURIN, KL, MYOM2, NUMBL, SLC25A34, TLCD3A, TPM3, TSACC
Column: 41540_2019_90_MOESM4_ESM.xlsx-BRCA_GeneSets-Unnamed_335
Caption: of the data, the clusters of co-expression (subsequently referred to as modules, Supplemental Table **2**)  Supplemental Table 2

Genes (22): CFAP53, CHRM5, CHRNA10, CISH, CYP20A1, DNM1L, EBI3, EPB41L3, FAM9C, FBN1, FBXO41, FRMD5, FZR1, H3-4, KLB, LONP1, NSUN6, NUP58, PHETA2, SLC25A42, TRAF5, TSEN15
Column: 41540_2019_90_MOESM4_ESM.xlsx-BRCA_GeneSets-Unnamed_336
Caption: of the data, the clusters of co-expression (subsequently referred to as modules, Supplemental Table **2**)  Supplemental Table 2

Genes (21): CFAP61, CHRNA1, CHRNB2, CITED1, CYP51A1, DNTTIP2, EFHD2, FAM114A1, FAM13A, FBN2, FBXO43, FRMD8, GADD45GIP1, HJURP, KLF2, LRFN3, NAALAD2, NXF1, OARD1, SLC27A1, TRIM11
Column: 41540_2019_90_MOESM4_ESM.xlsx-BRCA_GeneSets-Unnamed_337
Caption: of the data, the clusters of co-expression (subsequently referred to as modules, Supplemental Table **2**)  Supplemental Table 2

Genes (21): CFAP69, CHRNA2, CHRNB3, DARS1, DOCK1, EGFL6, EPHB2, FBXL13, FEN1, FHIP2A, FSCN1, GAL3ST1, HMCES, KLHL2, LRP5, NAP1L2, OCIAD1, OFD1, TENT5A, TRIM17, TTC13
Column: 41540_2019_90_MOESM4_ESM.xlsx-BRCA_GeneSets-Unnamed_338
Caption: of the data, the clusters of co-expression (subsequently referred to as modules, Supplemental Table **2**)  Supplemental Table 2

Genes (20): CFAP70, CHRNA3, CHRNB4, DCAF17, DPH6, EHBP1L1, EPSTI1, FAM168A, FBXL22, FFAR3, FTHL17, GALR3, HMGB2, KLHL14, NATD1, OGG1, ORAI2, SLF2, TENT5B, TRIM46
Column: 41540_2019_90_MOESM4_ESM.xlsx-BRCA_GeneSets-Unnamed_339
Caption: of the data, the clusters of co-expression (subsequently referred to as modules, Supplemental Table **2**)  Supplemental Table 2

Genes (23): CFAP126, CHRNA4, CHRNE, CLEC3A, CYRIA, DCK, DPP8, EHD4, ERAP1, FAM171B, FBXO10, FGD1, FUT3, GATAD2A, HMGB3, KLHL31, LRRC8A, NAV3, OGT, OVOL2, SMARCC2, TRMT1L, UAP1
Column: 41540_2019_90_MOESM4_ESM.xlsx-BRCA_GeneSets-Unnamed_340
Caption: of the data, the clusters of co-expression (subsequently referred to as modules, Supplemental Table **2**)  Supplemental Table 2

Genes (21): CFAP157, CHRNA9, CHST4, CLGN, COXFA4L2, DCLRE1A, DPY19L3, ELF4, ENTREP2, ERAP2, FBXW7, FGF8, FUT4, GBF1, KRT222, LRRC10B, OR7A10, OVOL3, SMARCD3, TSACC, UBAP2L
Column: 41540_2019_90_MOESM4_ESM.xlsx-BRCA_GeneSets-Unnamed_341
Caption: of the data, the clusters of co-expression (subsequently referred to as modules, Supplemental Table **2**)  Supplemental Table 2

Genes (21): CFAP206, CHRNA10, CLHC1, DCP1B, DR1, ELL2, ERMN, FCGRT, FIGNL1, FXYD6, GBX1, HMMR, INKA1, KSR1, LRRC20, NEURL1B, SACK1A, SMG6, TENT2, TSEN15, UBE2Q1
Column: 41540_2019_90_MOESM4_ESM.xlsx-BRCA_GeneSets-Unnamed_342
Caption: of the data, the clusters of co-expression (subsequently referred to as modules, Supplemental Table **2**)  Supplemental Table 2

Genes (18): CFB, CHRNB2, CLOCK, DCP2, DRAM2, ELMO1, ERP44, FERMT2, FZD5, GCDH, HMX2, LAMA3, LSG1, NIM1K, OS9, SACK1B, SMPD4, UBQLN4
Column: 41540_2019_90_MOESM4_ESM.xlsx-BRCA_GeneSets-Unnamed_343
Caption: of the data, the clusters of co-expression (subsequently referred to as modules, Supplemental Table **2**)  Supplemental Table 2

Paper: PMC6459838 (part 6 of 35)
